Gene lists read by software from the paper's tables and supplementary files (Rummagene). Names were converted to human gene symbols, whatever the organism studied; row order is not kept.

Genes (70): CARMIL3 RIPK2 RAB27B GNAO1 CSDE1 PCSK1 LMAN1L NUP93 ST8SIA3 HERPUD1 FOXP1 ARHGAP8 CYLD BRINP1 SVOP MYH9 MYCN GPX2 GATA2 SCG3 SEM1 NRSN1 MAPKAPK3 RB1 SLC44A4 SLC25A37 CIITA UPK2 AURKA TC2N KIAA0408 KCND2 TRIM9 PIEZO1 SEZ6 CAND2 MAP10 PAX8 PSCA KLK3 SEC11C RGS7 ASXL3 EFNA4 RBBP6 MTCL3 CATSPERB HOXB13 NKX3-1 OPHN1 CCND1 DNMT1 AR ETV5 PROX1 FHIT DICER1 EZH2 CREBBP MMP2 EPN3 EVPL SYT11 RGS10 JAKMIP2 SPDEF KLK4 KCNB2 TRIM33 PRR5-ARHGAP8
Column: CTS-17-e70030-s002.docx-0-GENES

Genes (9): NPC2 ATP6V0E1 ADAM15 NAMPT RIMS3 PLAAT3 GSAP HNRNPA1 BCAP31
Column: CTS-17-e70030-s002.docx-16-Gene

Genes (20): CEP170B SQSTM1 ASPH NAMPT UPP1 MYOF CTSD ARHGAP19 MET EPS8 ITGB5 SDC4 SGMS2 LGALS3 BAIAP2L1 RFXAP TNFRSF12A S100A11 ITGA3 HNRNPA1
Column: CTS-17-e70030-s002.docx-17-label

Paper: PMC11411198
